Source: Rummagene, which extracts columns of genes from supplementary tables. Genes are given as human symbols even where the study used another organism, and not in the table's order.

Genes (1456): AAK1, ABCA1, ABCA12, ABCA3, ABCA5, ABCA8, ABCB6, ABCC3, ABCF2, ABCG1, ABHD14A, ABHD14B, ABHD2, ABHD6, ABLIM3, ACAD10, ACAD9, ACADSB, ACAT1, ACBD5, ACP2, ACSM3, ACSS2, ACTBL2, ACTMAP, ACTN1, ACTN4, ACVR1B, ACYP2, ADA, ADAM19, ADAMTS12, ADAP1, ADCY9, ADGRG2, ADGRL2, ADIPOR1, ADM, ADRA1D, AFAP1L2, AFF1, AGPAT1, AGPS, AGR2, AGTR1, AIFM2, AIG1, AIP, AK3, AK4, AKAP5, AKNA, AKR1B10, ALAS1, ALCAM, ALDH1B1, ALDH3A1, ALDH3B1, ALDH6A1, ALDH7A1, ALDOC, ALPK2, AMOT, AMOTL1, ANAPC16, ANAPC7, ANG, ANGPT1, ANK3, ANKRA2, ANKRD1, ANKRD18B, ANKRD2, ANPEP, ANTXR2, ANXA1, ANXA11, ANXA13, ANXA3, ANXA4, ANXA6, AP1S2, AP3S2, AP5M1, APLP1, APLP2, APOH, APOL1, APOL2, AQP1, AQP3, AREG, ARFGEF3, ARG2, ARHGAP18, ARHGAP20, ARHGAP26, ARHGAP29, ARHGEF39, ARID5B, ARLN, ARPIN-AP3S2, ARRB1, ARRDC3, ARSB, ARSD, ARSG, ARSL, ASAH1, ASB9, ASMTL, ATAD2, ATAD5, ATG4A, ATG7, ATOSA, ATOX1, ATP1B1, ATP6V0E2, ATP6V1C2, ATRAID, ATRN, AUNIP, AUTS2, AXL, B3GNT3, B3GNT5, B4GALT4, BAAT, BACE2, BACH1, BASP1, BBS2, BCAM, BCAT1, BCKDHA, BCL2L11, BCL2L12, BCL6, BDNF, BICDL1, BID, BLMH, BLVRA, BMAL2, BMP2, BMPER, BMPR1B, BNIP3, BNIP3L, BOC, BRIP1, BRMS1, BRSK2, BTN2A1, C12orf75, C1QL1, C1R, C1RL, C1S, C1orf115, C1orf174, C20orf96, C2CD2, C2orf72, C3orf18, C4BPA, C5, C5AR1, C5orf24, CA11, CA12, CA9, CABLES1, CACNA1D, CACNA1I, CACNA2D3, CACNG4, CAMK2N1, CANT1, CAP2, CAPG, CAPN15, CAPN5, CARD6, CARS2, CASP3, CAV1, CAVIN1, CAVIN2, CBLN2, CBR3, CBX3, CCBE1, CCDC127, CCDC138, CCDC184, CCDC85A, CCN2, CCN3, CCN5, CCNB2, CCNF, CCNG2, CCPG1, CD46, CD99, CD99L2, CDC42BPG, CDCA2, CDCA7, CDCA7L, CDH17, CDH2, CDH4, CDK20, CDKN2D, CDKN3, CDR2, CEACAM1, CEACAM5, CEACAM6, CEND1, CENPO, CENPU, CEP43, CEP78, CERK, CERS2, CERT1, CFAP126, CFD, CFH, CFI, CGAS, CHAC2, CHKA, CHL1, CHMP1B, CHN2, CILK1, CIP2A, CITED2, CKLF, CKMT1A, CKMT1B, CLDN1, CLDN12, CLDN2, CLDN4, CLDND1, CLPTM1, CLPTM1L, CLSTN2, CLYBL, CMC4, CMSS1, CMTM3, CNFN, CNGB1, CNNM1, CNNM2, CNNM4, CNST, CNTNAP3, CNTNAP3B, CNTNAP3C, CNTROB, COA7, COBLL1, COL12A1, COL1A1, COL4A1, COL4A2, COL4A4, COL5A1, COL6A1, COL6A2, COL7A1, COMMD10, COMMD8, COQ9, CORO1B, CORO2A, CORO2B, COX7A2, COXFA4L3, CP, CPD, CPEB3, CPEB4, CPLANE1, CPNE1, CPQ, CPS1, CPT1A, CPT2, CRAT, CREBZF, CREG2, CRELD1, CRELD2, CRISPLD2, CRTAP, CRYL1, CS, CSF2RA, CST1, CSTA, CSTB, CTBS, CTDSP2, CTDSPL, CTNND2, CTSC, CTSD, CTSF, CTSO, CWF19L1, CXCL1, CXCL16, CYB5B, CYB5D2, CYB5R3, CYBRD1, CYP1B1, CYP26B1, CYP2S1, CYP2U1, CYP3A5, CYP4F12, CYP4F3, CYP51A1, CYREN, CYRIA, DACT1, DAPK1, DBF4B, DCAF13, DCBLD1, DCLK1, DCP2, DCTPP1, DCUN1D5, DDB2, DDIT4, DDX1, DDX60, DDX60L, DECR1, DENND11, DENND4C, DEPDC1, DEPDC1B, DEPTOR, DGLUCY, DHCR7, DHRS13, DHRS2, DHRS3, DHRS7, DHRSX, DHX57, DIO2, DIP2C, DIPK1B, DISC1, DKK3, DLGAP5, DMBT1, DMTN, DNAJB11, DNAJB9, DNAJC4, DNMT3B, DOCK10, DOCK11, DOCK2, DPCD, DPH6, DPYSL3, DSC2, DSCC1, DSE, DTX4, DUS3L, DUSP23, DUSP5, DUSP6, DYSF, EBP, ECM1, EDA2R, EDC3, EDIL3, EED, EEF1AKMT2, EEIG1, EEIG2, EFHB, EFR3B, EGLN3, EHD4, EIF1B, EIF4A2, EIF4G3, EIF4H, ELMO1, ELOVL4, ELOVL7, EMC10, EMC9, EME1, EMG1, EMP3, ENDOD1, ENO2, ENSA, ENTPD5, EPAS1, EPB41L1, EPCAM, EPDR1, EPHA5, EPHB2, EPHB3, EPHX1, ERBB3, ERCC6L, EREG, ERG28, ERLEC1, ERLN, ERMP1, ERRFI1, ESRP1, ETNK2, ETS1, ETS2, ETV1, EVI2B, EXOG, EZH1, EZH2, F5, FABP5, FADS1, FADS2, FAM133A, FAM13A, FAM149A, FAM162A, FAM171B, FAM222B, FANCA, FANCC, FANCD2, FANCG, FAR1, FARP1, FAT4, FBLN1, FBN1, FBXO28, FBXO41, FBXW10B, FBXW2, FCGBP, FCHSD1, FDFT1, FERMT1, FERMT2, FGA, FGB, FGF2, FGFR1, FGFR1OP2, FGG, FGL1, FHL2, FHOD3, FIGNL1, FILIP1, FIRRM, FITM2, FKBP11, FKBP1B, FKBP4, FKBP5, FKRP, FLRT2, FLRT3, FLYWCH2, FMN1, FMNL3, FN1, FOXQ1, FRMD3, FRMD6, FSCN1, FSD1, FSTL1, FUNDC2, FURIN, FZD1, FZR1, G2E3, GABRQ, GAL3ST1, GALC, GALM, GALNT4, GALNTL6, GAREM2, GBP1, GCLM, GCN1, GDA, GDF15, GDI1, GFRA1, GINM1, GJA1, GJB1, GLB1, GLDC, GLG1, GLI2, GLIPR1, GLIPR2, GLRX, GM2A, GMCL1, GMIP, GNAI1, GNB4, GNG11, GNPTG, GOLM1, GOLT1A, GOLT1B, GOPC, GORAB, GOT1, GP1BA, GPAM, GPAT3, GPC6, GPI, GPR137B, GPR37, GPRC5B, GPSM2, GPX2, GRAMD1B, GREB1, GREM1, GREM2, GRID1, GRIK2, GRK5, GSDMB, GSTA4, GSTM4, GTSE1, GUCY1A2, GULP1, GYS1, H1-0, H6PD, HAPLN3, HAS2, HASPIN, HCN2, HDAC5, HELB, HELLS, HELZ, HERC4, HES1, HGD, HGSNAT, HIBADH, HIVEP3, HLA-DMA, HLA-DMB, HLX, HMGCLL1, HMOX1, HNRNPA3, HOXA5, HOXD8, HP1BP3, HRH1, HRH2, HS3ST3B1, HSD17B12, HSP90AA1, HSP90AB1, HSPA2, HSPB1, HSPH1, HTR1D, HTRA1, IBA57, IDH1, IDH2, IDH3A, IDI1, IFI27, IFITM2, IFNAR1, IFNE, IGF2BP3, IGFBP1, IGFBP3, IGFBP4, IGFBP5, IGFL2, IKBKE, IL11, IL15, IL32, IL3RA, INO80C, INSIG1, INSL4, INSR, INTS10, IPO4, IPO5, IQGAP2, IQGAP3, IRS1, IRS2, ISCA1, ITFG1, ITGAM, ITGAV, ITGAX, ITGB3, ITGB3BP, ITGB6, ITGB8, ITIH2, ITM2B, ITM2C, ITPR1, JADE2, JAK1, JAK2, JCAD, JPH1, JPH2, JPT1, JUN, JUP, KANK1, KAT2B, KCNC3, KCNH1, KCNJ16, KCNJ2, KCNK12, KCNK5, KCNK6, KCNMA1, KDELR2, KDELR3, KDM1A, KDM7A, KHSRP, KIAA0040, KIAA0319, KIAA0319L, KIAA1191, KIAA1549L, KIAA1614, KIAA1671, KIF13B, KIF22, KIF2C, KIF3C, KIFC1, KLF12, KLF2, KLF9, KLHDC4, KLHDC7A, KLHL17, KLHL4, KNSTRN, KPNA2, KRT17, KRT4, KRT6A, KRT7, KRT80, KYAT3, L1CAM, LAMA3, LAMC2, LATS2, LBH, LBR, LCN2, LDHA, LDHD, LDLR, LEPR, LGALSL, LGR4, LIMCH1, LIMD2, LIMK1, LIMK2, LIN28B, LIN9, LMBRD1, LMCD1, LMNB1, LMTK2, LOC102724159, LOC112694756, LOC128125822, LOXL2, LPCAT1, LPGAT1, LPIN1, LRG1, LRP5, LRRC59, LRRC8C, LRRK2, LTAP1, LTBP2, LTBP3, LTBP4, LUC7L, LURAP1L, LXN, LY6G5B, LYPD1, LYRM9, MAIP1, MALL, MAN1C1, MANBA, MAP2, MAP3K10, MAP3K14, MAP3K3, MAP7D1, MARCHF4, MAST4, MATN2, MB, MB21D2, MBD4, MCAM, MCCC1, MCTP1, MEGF9, MEIS2, MELK, MELTF, METRNL, METTL2A, MFSD1, MFSD6, MGAM, MGAT5, MGST1, MGST2, MGST3, MIA2, MICAL2, MICALL1, MID2, MIEN1, MIF, MIMS2, MINDY2, MISP3, MKI67, MMP24OS, MMUT, MOB3A, MOB3B, MOSMO, MPC1, MPDU1, MPP2, MRC2, MRE11, MROH6, MSC, MSH2, MSMO1, MST1R, MTARC2, MTMR11, MTNR1A, MTUS1, MUC1, MUC13, MUC3A, MXRA7, MYH9, MYO15B, MYO1B, MYOCD, MYORG, MYPN, MYRF, MYZAP, NAALAD2, NAT9, NAV2, NBPF1, NCALD, NCAM1, NCEH1, NCF2, NCOA1, NCOA2, NCR3LG1, NCSTN, NDFIP1, NDRG1, NDRG2, NDUFA1, NDUFB5, NDUFS2, NECTIN3, NEFL, NEIL3, NEK10, NEU1, NF2, NFASC, NFE2L3, NFIX, NFKB1, NFKB2, NFKBID, NGEF, NID2, NIPAL3, NIPAL4, NLRP2, NMT2, NNMT, NNT, NOSIP, NOSTRIN, NPC1, NPEPL1, NPIPB12, NPM3, NPTX1, NPY1R, NPY4R, NPY5R, NQO1, NR1D1, NR1H2, NR1H4, NR4A3, NRG1, NRG4, NRXN3, NTS, NUDT16, NUDT7, NUDT8, NUP37, OAS3, ODF2, OGFRL1, OLFML2A, ONECUT1, OR51E2, ORAI3, OSBP2, OSBPL1A, OSGIN1, OSMR, OSTM1, OTUB2, OXTR, P2RX4, P2RY2, P3H2, P3H3, P4HA1, PABIR1, PABIR2, PABPC1L, PACS1, PADI1, PAK3, PALLD, PALM2AKAP2, PALM3, PAQR5, PARD6B, PARP16, PARPBP, PAX7, PBK, PCCA, PCCB, PCDH11X, PCDH9, PCDHA12, PCDHA4, PCDHGA2, PCDHGA7, PCGF2, PCGF6, PCLAF, PCLO, PCOLCE2, PCSK1, PCSK1N, PCSK6, PCSK7, PDE1A, PDE8B, PDGFB, PDGFD, PDK1, PDK3, PDK4, PDLIM1, PDLIM5, PDLIM7, PDP2, PEAR1, PECR, PER2, PER3, PERP, PGM2L1, PHEX, PHLDB1, PHLDB2, PHYH, PID1, PIERCE2, PIF1, PIGG, PIGO, PIGP, PIGS, PIGT, PIGV, PIGW, PIK3C2B, PINX1, PIP, PKD2, PLAGL1, PLCB4, PLCD3, PLCG1, PLCXD2, PLCXD3, PLD5, PLEKHA2, PLEKHA6, PLEKHH2, PLEKHO1, PLIN1, PLIN2, PLP2, PLPP1, PLPP3, PLS1, PLSCR4, PLXDC2, PMCH, PMEPA1, POFUT4, POLD4, POLE3, POLG2, PON3, POPDC3, PORCN, PPARGC1A, PPFIBP2, PPIC, PPIH, PPM1E, PPM1L, PPP1R14A, PPP1R3C, PPP2R5D, PPTC7, PRAME, PRDX6, PRG4, PRIM2, PRIMPOL, PRKCA, PRKG2, PROCA1, PROCR, PROS1, PRR15, PRR3, PSEN2, PSG4, PSMB9, PSME2, PSME3, PSRC1, PTBP2, PTCD2, PTGFRN, PTGR1, PTGR2, PTGS2, PTP4A3, PTPN21, PTPRF, PTPRJ, PTPRU, PWWP3A, PXN, QPCT, RAB20, RAB26, RAB31, RAB39B, RAB3A, RAB5B, RAD23A, RAD54B, RALGAPA2, RALGPS2, RAP1GAP, RAP1GAP2, RAPH1, RARRES1, RASA3, RASGRP1, RASGRP3, RASSF10, RASSF2, RASSF3, RASSF9, RBKS, RBMS3, RBP4, RBPMS, RBPMS2, RCC2, RDH10, RELB, RETREG1, RETSAT, RFLNB, RGS10, RGS19, RHBDF2, RHOBTB3, RIC1, RILP, RIMKLA, RIMKLB, RIN2, RIOK3, RMC1, RNASE4, RNASEL, RNF103, RNF138, RNF14, RNF144A, RNF145, RNF170, RNF217, RNF220, RNF39, RNF43, ROR1, ROS1, RP1, RRAGD, RRP1B, RSPH3, RSU1, RTL5, RTN4RL2, RUMY1, RUMY2, RUMY3, RUMY4, S100A2, S100A3, S100P, S1PR3, SAAL1, SACK1D, SAPCD2, SAR1A, SASH1, SAT1, SATB2, SAV1, SC5D, SCARA5, SCARB1, SCARB2, SCHIP1, SCNN1A, SCPEP1, SDC2, SDF2L1, SDK2, SELENBP1, SELENOM, SELENOP, SEMA3B, SEMA4G, SEMA6B, SEMA7A, SEPTIN1, SERINC1, SERINC3, SERINC5, SERPINA3, SERPINA6, SERPINB1, SERPINB5, SERPINE1, SERPINI1, SESTD1, SETBP1, SFR1, SGCB, SGCD, SGK2, SGO2, SGPP2, SH3BP2, SH3BP5L, SH3PXD2A, SH3RF2, SH3TC2, SHISA4, SHLD3, SIAE, SIRT2, SKP2, SLAMF7, SLC12A2, SLC12A6, SLC16A4, SLC16A6, SLC16A7, SLC17A5, SLC19A2, SLC1A4, SLC22A23, SLC23A1, SLC23A2, SLC25A12, SLC25A23, SLC25A4, SLC26A2, SLC2A13, SLC2A3, SLC33A1, SLC35A1, SLC35D1, SLC35E3, SLC36A1, SLC38A1, SLC40A1, SLC46A3, SLC4A4, SLC4A8, SLC51B, SLC6A14, SLC6A6, SLC71A1, SLC7A2, SLCO4A1, SLFN13, SLFN5, SLIRP, SLIT3, SLITRK6, SLPI, SMIM31, SMOC1, SMPD1, SMPDL3A, SMTN, SNAI1, SNAP91, SNN, SNTB1, SNX5, SORD, SORL1, SORT1, SPATA18, SPATA20, SPHK2, SPOCD1, SPOCK1, SPP1, SPRY1, SPRY3, SPRY4, SPTSSA, SQLE, SRD5A3, SREBF2, SRGN, SSH1, SSR3, ST3GAL5, ST8SIA4, STAMBPL1, STC1, STC2, STIM1, STIP1, STN1, STOM, STOX2, STS, SUCLA2, SUSD6, SUV39H2, SVEP1, SYBU, SYT1, SYTL2, TACR2, TAGLN, TBC1D2, TBC1D8, TBC1D9, TCAF1, TCF3, TCIM, TCN1, TCN2, TCP11L2, TCTA, TDP1, TENM3, TENT5A, TEX264, TFPI, TFPI2, TGFB1I1, TGFBI, TGFBR2, THAP2, THBS1, THBS3, THRA, THSD4, THSD7A, TIAL1, TIMP1, TIMP4, TINAGL1, TIPARP, TIPE1, TK1, TLCD4-RWDD3, TLE6, TM2D2, TM4SF1, TM4SF18, TM4SF20, TM4SF4, TM7SF2, TMBIM1, TMC7, TMCC1, TMEM106B, TMEM127, TMEM132A, TMEM144, TMEM156, TMEM209, TMEM225B, TMEM230, TMEM254, TMEM37, TMEM38B, TMEM45A, TMEM47, TMEM50B, TMEM53, TMEM69, TMEM8B, TMEM97, TMOD2, TMPO, TMSB4X, TMT1A, TMTC1, TMTC2, TMX4, TNC, TNFAIP3, TNFAIP8, TNFRSF10D, TNFRSF9, TNFSF15, TNFSF9, TNRC18, TNS1, TNS2, TNS4, TOB1, TOE1, TOM1L2, TOP3B, TP53I11, TP53INP1, TP53INP2, TP63, TPBG, TPD52L1, TPK1, TPM1, TRABD2A, TRAF2, TRAF3, TRAF7, TRAPPC6A, TRDMT1, TRIM16, TRIM29, TRIM59, TRIM68, TRIM69, TRIM7, TRIML2, TRIO, TRIP13, TRIQK, TRMT9B, TRPM6, TSC22D2, TSC22D3, TSPAN18, TSPAN2, TSPAN5, TSPAN8, TTC9, TTLL6, TUBA4A, TUBB2A, TUBB3, TUBB4B, TUBB6, TUFT1, TXNDC16, TXNDC5, TXNRD2, TYW5, UBE2E3, UBE2T, UGCG, UGT1A9, UGT8, UHRF1, ULBP1, ULBP2, UNC13B, UNG, USB1, VAMP2, VASP, VDR, VEGFA, VEGFB, VGLL4, VIM, VPS9D1, VRK1, VRK2, VSIR, VSTM2L, VTN, VWA8, WASL, WDR62, WDR72, WDR90, WIPF1, WIPI1, WNT4, WRAP53, WWC3, XBP1, XDH, XPOT, YIPF1, YPEL2, ZBED1, ZBED2, ZBTB40, ZBTB43, ZBTB44, ZC3H12A, ZDHHC2, ZDHHC24, ZDHHC9, ZFP28, ZKSCAN8, ZMAT3, ZMIZ1, ZNF114, ZNF134, ZNF197, ZNF202, ZNF226, ZNF273, ZNF300, ZNF322, ZNF33A, ZNF358, ZNF365, ZNF395, ZNF419, ZNF420, ZNF473, ZNF503, ZNF549, ZNF585A, ZNF594, ZNF595, ZNF613, ZNF703, ZNF704, ZNF772, ZNF865, ZNRF3, ZW10, ZWILCH, ZYG11A, ZYX
Column: 41551_2023_1140_MOESM4_ESM.xlsx-AP2M1-Summary_of_differentially_expressed_genes_in_AP2M1_knockout_cells

Genes (384): ABCA1, ABCC3, ABCG2, ABHD14B, ABLIM3, ACOX2, ACSM3, ACTN1, ADAM19, ADAMTS12, ADAT1, AGR2, AKNA, AKR1B10, AKR1B15, ALDH1B1, ALPK2, AMOT, AMOTL1, ANG, ANGPT1, ANKRD1, ANKRD33B, ANXA13, ANXA4, AQP3, ARHGAP18, ARHGAP42, ARLN, ATF3, ATP1B1, ATRAID, AXL, B3GNT3, BAAT, BCAT1, BCL6, BICDL1, BMAL2, BMP2, BMPR1B, C2orf72, C4BPA, C5, CA13, CA2, CA9, CACNA1D, CACNA1I, CAP2, CAPN5, CAV1, CAVIN1, CCBE1, CCHCR1, CCPG1, CDCA2, CDH17, CDH2, CDH4, CEACAM5, CEACAM6, CERT1, CFH, CFI, CGNL1, CHD5, CKMT1A, CLDN1, CLDN2, CLYBL, CNGB1, CNNM1, CNNM2, CNTNAP3, CNTNAP3B, CNTNAP3C, COL4A1, COL4A2, COL5A1, COL6A1, COL7A1, COQ9, CORO1C, CORO2A, COTL1, COXFA4L3, CPT2, CRISPLD2, CST1, CTNND2, CYB5B, CYB5D2, CYP26B1, CYP4F12, CYP4F3, CYRIA, DDX60, DDX60L, DGAT1, DHTKD1, DIO2, DNM1, DOCK2, DPYSL3, EEIG2, EGLN3, ELMO1, ENPEP, ENTPD5, EPHB2, EPHX1, ERBB3, ETS2, EXT1, FAR1, FBXO32, FBXW10B, FCHO2, FGA, FGB, FGF2, FGFR2, FGFR3, FGG, FGL1, FILIP1, FLRT3, FRMD3, FRMD6, FSD1, FSTL1, FURIN, FXYD3, FZD1, GAB3, GABBR2, GAL3ST1, GALNT18, GALNT4, GBP1, GDA, GDF11, GFRA1, GLCE, GLIPR1, GLIPR2, GMCL1, GPAM, GPR37, GPRC5B, GRAMD1B, HEG1, HERC6, HES1, HGD, HIVEP2, HLA-DMB, HOXB9, HSP90AA1, HSPA2, HSPB1, HTR1D, HTRA1, ID1, ID4, IFI27, IFIH1, IGF2BP3, IGFBP5, IL32, INSL4, ITGAV, ITGB8, JAK1, KCNC3, KCNH1, KCNJ16, KCNJ2, KCNK5, KCNMA1, KIAA1549L, KRT17, KRT7, KRT80, L1CAM, LAMA3, LAMC2, LBH, LCN2, LGR4, LPCAT1, LPGAT1, LRG1, LRRK2, LSP1, LXN, MAF, MALL, MANBA, MAP1B, MARCHF4, MATN2, MB, MB21D2, MEIS2, MELTF, MGST2, MGST3, MICAL2, MIEN1, MMP24OS, MMUT, MPC2, MUC1, MUC13, MYH9, MYO1B, MYORG, MYPN, NAV2, NF2, NHEJ1, NID2, NIPAL4, NMT2, NOSTRIN, NPC1, NPY1R, NPY5R, NRG1, NTRK2, NTS, OAS2, OAS3, OGFRL1, OLFML2A, OPTN, OSBP2, OTUB2, PALM2AKAP2, PAQR5, PAX7, PDE1A, PDGFD, PDHB, PDK4, PDLIM5, PDLIM7, PEA15, PEAR1, PECR, PGM2L1, PHLDB2, PID1, PLA2G4A, PLCB4, PLCXD3, PLPP1, PLPP6, PLSCR4, PMEPA1, PON3, POPDC3, PPP1R18, PPTC7, PROS1, PROX1, PSG4, PTGR2, PTPRE, PTPRJ, RAP1GAP, RAPH1, RARRES1, RASGRP1, RASGRP3, RASSF2, RBMS3, RBP4, RDH10, RHBDF2, RNASE4, RNF145, RNF182, ROR1, ROS1, RRAS2, SACS, SAMD4A, SCARA5, SELENBP1, SEMA3E, SEMA4G, SERINC5, SERPINE1, SERTAD4, SFXN4, SGK2, SGPP2, SLC12A2, SLC16A2, SLC16A4, SLC16A7, SLC19A2, SLC22A23, SLC23A2, SLC25A23, SLC26A2, SLC2A13, SLC40A1, SLC46A3, SLC51B, SLC6A14, SLC7A2, SLCO4A1, SLPI, SMTN, SNN, SOCS2, SPOCD1, SPOCK1, SPRY3, ST3GAL5, ST8SIA4, STC2, STK32B, STS, STX3, SYBU, SYNE1, SYT16, SYTL2, SYTL5, TAGLN, TCN1, TENM3, TEX264, THBS1, THNSL1, THSD4, THSD7A, TIMP2, TLE6, TLL2, TM4SF20, TMEM106B, TMEM223, TMEM47, TMTC1, TMTC2, TNFAIP8, TNFRSF10D, TNFSF15, TNS2, TPD52L1, TPM1, TRIML2, TRMT9B, TSC22D3, TSPAN18, TSPAN2, TSPAN8, TUBA1A, TUBA4A, TUFT1, UGCG, UNC13A, VIM, WIPF1, WNK4, WNT5A, WWC1, XBP1, XPO6, ZG16B, ZMYM1, ZNF273, ZNF462, ZNF546, ZNF595, ZNF667, ZNRF3, ZYX
Column: 41551_2023_1140_MOESM4_ESM.xlsx-FCHO2-Summary_of_differentially_expressed_genes_in_FCHO2_knockout_cells

Paper: PMC10963270
